Paper: PMC3910285
Source: Rummagene, which extracts columns of genes from supplementary tables. Genes are given as human symbols even where the study used another organism, and not in the table's order.

Column: v1.xml-Table_2-Gene
Genes (7): KCND3 KCNJ2 CACNA1D CACNA1C KCNQ1 HCN2 SCN5A
